Paper: PMC12880920
Gene lists read by software from the paper's tables and supplementary files (Rummagene). Names were converted to human gene symbols, whatever the organism studied; row order is not kept.

Column: 41593_2025_2136_MOESM11_ESM.xlsx-SD_-_Fig1i-Source_data_for_Figure_1i_mRNA_abundance_of_the_most_affected_angiogenesis_and_cell_adhesion_related_receptors_in_FOXF2KO_vs_WT_iECs
Genes (10): NOTCH2, EFNB2, VCL, ITGA6, TGFBR2, FLT1, PECAM1, KDR, CTNNB1, ITGB1
